Gene lists read by software from the paper's tables and supplementary files (Rummagene). Names were converted to human gene symbols, whatever the organism studied; row order is not kept.

Genes (10): CCR7, CD14, CD19, CD4, CD8A, FAS, FOXP1, FOXP3, IL7R, PTPRC
Column: KRNB_A_2502719_SM6789.docx-5-Antibody

Paper: PMC12233831
